Gene lists read by software from the paper's tables and supplementary files (Rummagene). Names were converted to human gene symbols, whatever the organism studied; row order is not kept.

Genes (18): ASXL1, DNMT3A, EZH2, FLT3, IDH1, IDH2, JAK2, KRAS, NPM1, NRAS, PTPN11, RUNX1, SETBP1, SF3B1, SRSF2, STAG2, TET2, WT1
Column: JHA2-2-514-s001.doc-0-Table_S1_Mutation_clearance_in_pre-transplant_specimens_2
Caption: total mutations identified among all patients, 27 mutations were cleared through pretransplant conditioning (Table **S1**)  Supporting Information  Click here for additional data file

Paper: PMC9175694
